Paper: PMC11497523
Gene lists read by software from the paper's tables and supplementary files (Rummagene). Names were converted to human gene symbols, whatever the organism studied; row order is not kept.

Column: sj-docx-1-cix-10.1177_11769351241276319.docx-0-Gene_symbol
Genes (444): AAAS, AAGAB, ABCE1, ABL2, ABTB1, ACAP3, ACOT4, ACTL6A, ACTR3B, ACTR8, ADAM33, ADAMTS10, ADAMTS12, ADAMTS13, ADCYAP1R1, ADGRB1, ADSL, AGAP3, AIFM1, AIMP2, AKT2, ALG14, ALG5, AMT, AP3B1, AP3M1, APBB3, API5, APOBEC3D, APOOL, ARAP1, ARCN1, ARHGAP33, ARRDC4, ATE1, ATG16L2, ATG4A, ATP6V1B2, ATP6V1G2, AVL9, BCL2L13, BECN1, BLTP3A, BTN3A1, BTN3A3, BZW1, C1QTNF6, CA11, CA14, CACNB3, CAMK1G, CAMKK1, CBS, CCDC47, CCDC86, CCDC88B, CCNYL1, CCT2, CCT3, CCT5, CCT6A, CCT7, CCT8, CDC5L, CDH24, CDK9, CEBPG, CENPT, CERCAM, CHM, CHTF18, CHUK, CIAPIN1, CLDN12, CLEC11A, CLEC4F, CLIC3, CLPB, CLPTM1L, CLTC, CNOT6, CNPY4, COA4, COX5A, CPD, CPSF3, CRK, CROCC, CSAD, CTNNA1, CTSK, CUL3, CXCL12, CYB5R4, CYFIP1, CYP20A1, CYS1, CYTL1, DALRD3, DAP3, DBP, DCAF13, DCAF7, DCLRE1C, DDAH2, DDX10, DESI1, DHX32, DKC1, DLG1, DNAJB11, DNAL1, DNM1, DNTTIP2, DTX3, DUT, EARS2, EBNA1BP2, EEF1A2, EFCC1, EGFL8, EI24, EIF2S2, EIF4G1, ELOA, ENO1, EXOC3L4, EXOC8, FAIM2, FAM76A, FASTKD5, FBXO17, FBXO45, FCGRT, FITM2, FLT3LG, FRYL, GABBR1, GART, GBE1, GFM1, GLT8D2, GLYR1, GPATCH4, GPN3, GPRASP1, GRPEL1, GSDMD, GSK3B, GSPT1, GSPT2, GSTM2, GSTM5, GTPBP4, HAAO, HAT1, HAUS5, HCCS, HDAC6, HESX1, HK1, HLA-DMA, HLA-DPB1, HMGCLL1, HMGN3, HOXB2, HPRT1, HSD17B4, HSP90B1, HSPA4, HSPA9, HYOU1, IFT172, IL11RA, IL34, IMP4, ISLR, ITCH, ITGA2B, ITPR2, KAT2A, KAZALD1, KCTD14, KDM4C, KIF2A, KIF9, KNSTRN, KPNA1, KRABD5, LARP1B, LARS1, LDHA, LEMD2, LGALS3BP, LGMN, LLPH, LRCOL1, LRRC59, LTBP3, LTBP4, LY6G6D, LYRM2, MAP2K1, MAPK1, MAPK3, MCPH1, MDGA1, MDH2, ME2, METTL21A, MGA, MIB2, MIPEP, MOSPD1, MRC2, MRNIP, MROH7, MRPL3, MRPL39, MRPS10, MRPS30, MT-CO1, MTCH2, MTFR1, MTMR12, MTMR9, MTOR, MUC12, MXRA5, MXRA8, MYCBP, MYL5, MYO15B, NAA20, NAALAD2, NARS1, NDUFV2, NEK6, NGLY1, NHLRC3, NHLRC4, NICN1, NIN, NLGN3, NME1, NOMO1, NOP16, NRAS, NRXN2, NSF, NUDCD1, NUP88, NUP93, NUS1, NYNRIN, OLFML1, OXER1, P2RX2, PACC1, PAICS, PALM, PARG, PARP10, PBRM1, PDHX, PFKFB2, PGAM5, PGK1, PI4KB, PJVK, PLD3, PLEC, PLEKHG5, PLIN3, PLXDC1, PMEL, PML, PNPT1, POGZ, POLR1F, POU6F1, PPIF, PPM1M, PPME1, PPOX, PPP2CA, PRCD, PRDX1, PRICKLE4, PRKAR2A, PRMT5, PRORP, PRRT2, PSD, PSMA2, PSMA5, PSMA6, PSMB3, PSMD1, PSMD14, PSMD2, PSMD6, PSMD7, PSMD8, PSME3, PTH1R, PUS7, QPRT, RAN, RAPGEF3, RAPH1, REX1BD, RGN, RIBC1, RIOX2, RNASEH2C, RNF224, RNGTT, ROBO3, RPN1, RPN2, RRP1B, RUSC1, RXRB, SAMD9L, SCN3B, SCNN1D, SCRN2, SDAD1, SEC13, SEC16B, SEC61G, SEL1L, SELENOS, SEMA3D, SEPHS2, SETD3, SFI1, SH2B1, SHQ1, SIN3B, SLC7A1, SMAP1, SMARCC1, SMC1A, SMIM10L2B, SNX22, SNX25, SORBS3, SORCS2, SPA17, SPAG8, SPEF2, SPNS1, SPPL2A, SQOR, SRPRB, STARD3, STIP1, STRADA, SUSD2, SYNCRIP, SYNGR1, TALDO1, TARS1, TAX1BP1, TBCD, TCEA2, TCP1, TEX2, TFAM, TGFBRAP1, THBS3, THOC2, THUMPD3, TIMM17A, TIMM23, TMEM116, TMEM25, TMEM8B, TMEM91, TMTC4, TNFRSF14, TNFRSF25, TNFSF13, TOR1B, TP53I13, TPCN1, TPI1, TPSB2, TRANK1, TRAPPC8, TRIM44, TRIM52, TSC2, TSFM, TSPAN11, TSPOAP1, TSR1, TTC14, TTLL3, TUB, TUBA1C, TUBB4B, TVP23B, TWF1, TXN, TXNL4A, U2AF1L4, UACA, UBA7, UBASH3B, UBE2N, UBE3C, UBQLN1, UCHL3, UCK2, UCKL1, UEVLD, UGGT1, URB1, USF2, USF3, USP32, USP6NL, USP7, UTP20, VAMP1, VARS1, VDAC1, VPS37A, WDFY3, XPO5, XPOT, YPEL4, YWHAG, ZFAND4, ZNF281, ZNF473, ZNF517, ZNF519, ZNF540, ZNF783, ZNF784

Column: sj-docx-1-cix-10.1177_11769351241276319.docx-1-Gene_symbol
Genes (467): ABHD13, ABHD14A, ABHD5, ACADS, ACAP2, ACBD3, ACP1, ACTMAP, ACTR2, ADAM9, ADAMTS4, AFF4, AGO2, AGO3, AGTPBP1, AHI1, AKIRIN1, AKR7L, ALDH16A1, ALKBH4, ALKBH7, ANKRD13C, ANKS3, APIP, APOBEC3D, APPBP2, ARF4, ARL17A, ARL5A, ARL5B, ARL8B, ARPP19, ARRDC3, ARSA, ARSG, ASB13, ASCC3, ASMTL, ASNSD1, ATP11B, ATP13A3, ATP5F1D, B9D1, BACH1, BAD, BIRC2, BOLA1, BTBD16, BTBD2, BTN3A1, C16orf86, C1orf35, C2orf69, C2orf81, C8orf58, C9orf72, CAB39, CACTIN, CADPS2, CAND1, CARD10, CCDC12, CCDC50, CCDC71, CCDC85C, CCL3L3, CCL4L2, CCM2, CDC42, CDPF1, CEP295, CEP83, CHADL, CHCHD10, CHORDC1, CHUK, CIB2, CIMIP2B, CLBA1, CLDND1, CLN6, CLOCK, COA8, COMMD4, COMMD9, COPS2, CPTP, CPXM1, CRY1, CSNK1A1, CSTPP1, CTBP2, CYCS, DALRD3, DBP, DCTN6, DCUN1D1, DEAF1, DGCR6L, DHRS4, DIPK1B, DNAJA2, DNAJC17, DNAL1, DNMT3B, DNPEP, DYRK1B, ECI1, ECPAS, EDEM3, EEFSEC, EGR3, EIF1AX, EIF2A, EIF2S3, EIF3G, EIF3J, EMID1, ERGIC2, ERRFI1, ETFDH, ETFRF1, ETV2, EXOC3L4, EXOSC3, EXOSC5, EXOSC6, F8A1, FAHD2A, FAM120A, FAM177A1, FAM3A, FAM91A1, FBXL15, FBXW2, FBXW8, FHOD1, FKBPL, FLCN, FLT3LG, FNDC3A, FNTA, FOSL2, FUZ, FZD5, GDAP2, GFER, GHDC, GIT1, GLI4, GNPTG, GOLGA4, GOLGA6L9, GOLPH3, GPATCH2, GSTCD, GTF2A1, GTF2A1L, GTPBP3, GUCY1A1, GUSB, GZMM, HACL2, HIF1A, HLA-DOA, HOOK3, HSD11B1L, HSD3B7, HSPA13, HSPD1, IDH3G, IFI27L1, IFI6, IGSF8, IKZF5, INKA1, INTS6, IPO7, ISL2, ISOC2, ITGB7, KANK4, KATNB1, KCNH3, KHK, KLHL15, KLHL28, KLKB1, KRABD5, LACTB, LAG3, LARP1B, LCOR, LENG1, LIAT1, LIG4, LILRB3, LRFN3, LRRC23, LRRC27, LRRC37A, LRRC37A2, LRRC40, LRRC61, LSMEM1, LTN1, LYSMD3, MAPK3, MAPK6, MARCHF7, MATK, MCFD2, MCL1, ME2, MIER3, MOSPD1, MOSPD3, MRPL2, MRPL23, MRPL43, MT-ATP6, MTMR2, MVB12A, MYG1, MYO1B, MYO5A, MZT1, NAA38, NAGLU, NAGPA, NAIF1, NAMPT, NAPG, NARS2, NBPF26, NBPF8, NCDN, NDUFB7, NEDD1, NEK11, NEK4, NFIL3, NHLRC1, NHLRC4, NMD3, NOAZFP, NOSIP, NRG2, NTAQ1, NTHL1, NUDT8, NUP58, NUP85, NUS1, OLA1, OTUD6B, PANK3, PAPOLA, PAQR7, PDPK1, PDZD8, PEX16, PEX39, PHF20L1, PIGU, PIH1D1, PINLYP, PIP5K1A, PLEKHM3, PLK5, PMS2, PNPLA8, PNRC1, POLR2J3, PPFIA1, PPID, PPM1A, PPM1B, PPP1CB, PPP1R15B, PPP2CA, PPP2R5E, PPP4R2, PPP4R3B, PQBP1, PRH1, PRKAR1A, PRKCI, PRKCSH, PRMT7, PRPF6, PSMG4, PSRC1, PTGES3, PTP4A1, PYGO1, RAB10, RAB18, RAB1A, RAB5A, RABAC1, RABL2B, RAD23B, RASA4, RASA4B, RBMXL1, REEP3, REX1BD, RHBDL3, RHOBTB3, RHOXF1, RILP, RIPK2, RLIM, RNF11, RNF138, RO60, RPRD1A, RPS10, RPS4Y2, RRBP1, RRM2B, RTN2, RUVBL2, SACM1L, SCYL1, SCYL2, SDHAF1, SEC24A, SEPTIN1, SERHL2, SETD7, SETD9, SGPP1, SGSM1, SHARPIN, SHOC2, SIAH1, SIPA1, SIRT3, SKIL, SLAIN2, SLC25A51, SLC44A2, SLC71A1, SMCHD1, SMG1, SMNDC1, SMURF2, SNAPC3, SNRNP27, SORBS3, SOX12, SPCS3, SPMIP8, SPOPL, SPPL3, SPTSSA, SS18, STK3, STRAP, STRN3, STUB1, STYX, SUDS3, SULT1A1, SUMF1, SURF6, SWSAP1, TAF13, TAF1B, TAF2, TAF6L, TBC1D12, TBC1D22A, TBC1D3L, TBCC, TBCCD1, TCEAL9, TCP1, TEDC1, THAP4, TIMM10B, TIMM23B, TMED7, TMEM116, TMEM165, TMEM267, TMEM80, TNPO1, TOP1, TOP1MT, TOR2A, TRAPPC12, TRAPPC2L, TRAPPC5, TRPM2, TTBK2, TTC33, TTC34, TUBGCP2, TWF1, UBE2A, UBE2B, UBE2D1, UBE2D3, UBE2E1, UBE2K, UBE2W, UBFD1, UBL4A, UBQLN1, UBR3, UEVLD, UPK1A, UPK3BL1, USE1, USO1, USP10, USP38, VDAC1, VEZT, VMP1, VPS11, VPS37A, VPS51, VRK2, WAC, WDFY3, WDR18, WDR83OS, WNT6, WWC2, WWOX, XIAP, YJU2, YTHDF3, YWHAZ, ZBTB1, ZBTB11, ZBTB21, ZBTB22, ZBTB25, ZBTB45, ZC3H15, ZC3H7A, ZDHHC20, ZDHHC21, ZFPL1, ZFPM1, ZFX, ZFYVE16, ZFYVE28, ZNF16, ZNF205, ZNF277, ZNF414, ZNF460, ZNF574, ZNF581, ZNF654, ZNF655, ZNF688, ZNF749, ZNF792, ZNF837, ZNF93

Column: sj-docx-1-cix-10.1177_11769351241276319.docx-2-Gene_symbol
Genes (33): BLTP3A, BMPR1B, C14orf39, COX16, CPNE1, FLACC1, GEMIN4, GGCX, GPR143, HLA-DQA1, HLA-DQA2, HLA-DQB1, HLA-DQB2, IRX4, LDAH, MLPH, MMP7, NUDT11, PKNOX2, PM20D1, POLI, PPP1R14A, PTRH1, RAB29, RAD9A, RGS17, SETD9, SLC22A3, SLC68A1, TBX1, TMPRSS2, WASHC3, WTAP
